Gene lists read by software from the paper's tables and supplementary files (Rummagene). Names were converted to human gene symbols, whatever the organism studied; row order is not kept.

Genes (84): ABL1, ADAMTS19, ADAMTSL3, ADH7, AHCTF1, AMMECR1, ANAPC4, ANKS1B, ASTN2, BICD2, BNC2, BRF2, BUB1B, CDC40, CDH13, CDH7, CDK12, CELSR3, CFAP44, CLGN, CLIC6, CMTR2, CMYA5, CNKSR3, COL19A1, CSRNP2, CTBP2, CTCFL, DCPH1, DOCK2, DOCK8, DYM, EIF4G1, EML3, ERBB2, FLNB, GALNT6, GBA1, GRAP, HYDIN, INS-IGF2, KDR, KIF2A, KLHDC1, LILRB3, MAL2, MEGF10, MICB, N4BP1, NLRP5, NPHS1, NRK, NUDT5, OR13C8, OR51V1, PABPC3, PCBP1, PDE8B, POLD2, POU6F2, RAD23B, RASGRF1, RBM14, RICTOR, RSAD2, SASH1, SCAPER, SETX, SKIL, SLC8A2, SLTM, SMARCA4, SMPX, SYNE3, THUMPD1, TMPRSS13, UBE2T, USP32, VWF, XKR4, ZNF384, ZNF619, ZNF687, ZNF691
Column: pgen.1005075.s017.xlsx-SubMut-Supplementary_Table_S2_Candidate_list_of_somatic_subclonal_mutations
Caption: variant’s allele frequency was greater than 10% from the expected full clonal allele frequency (**S2 Table**)  Candidate list of somatic subclonal mutations.Annotations are listed for these mutations. Results of gene ontology analysis were also listed.(XLSX)  Click here for additional data file

Genes (29): CAND2, CC2D1B, CCND1, CMYA5, CTNNB1, CUL2, DSCAM, DYNC1H1, DYSF, EDRF1, FGFR4, HRAS, KAZN, KRAS, MED15, MERTK, NCDN, NRAS, PAX2, PIP5K1A, PKN1, RBM4, ROBO2, SLC26A6, SLC29A1, SMARCA4, TTK, USP32, ZAN
Column: pgen.1005075.s019.xlsx-Supplementary_Table_S6-Supplementary_Table_S4_Timing_and_expression_of_somatic_mutations
Caption: mutations was used to discover potential driver mutations that occurred early during tumor development (**S4 Table**)  Timing and expression of somatic mutations.Somatic mutations of which occurrence time are inferable are listed.(XLSX)  Click here for additional data file

Paper: PMC4358975
